Gene lists read by software from the paper's tables and supplementary files (Rummagene). Names were converted to human gene symbols, whatever the organism studied; row order is not kept.

Genes (19): A4GALT, CD36, DGAT1, FAS, G6PD, GAPDH, GK, HMBS, IDH1, KLK15, LIPE, PCK2, PDK1, PDK2, PDK3, PDK4, PKM, RPL32, TBP
Column: 8813410.f1.docx-0-Genes
Caption: The list of primers used in the present study is shown in Table S1. Microscopic images of the liver from WT and MC4R–KO mice are shown in Figure S1. Table S1: primers used in the present study  Click here for additional data file

Paper: PMC7910064
